Paper: PMC12237088
Gene lists read by software from the paper's tables and supplementary files (Rummagene). Names were converted to human gene symbols, whatever the organism studied; row order is not kept.

Column: MEC-34-e17831-s001.docx-1-Tank; MEC-34-e17831-s001.docx-2-Tank
Genes (12): ADCY2, ADCY3, ADCY4, ADCY5, ADCY6, ADCY7, C2, C3, C4A, C5, C6, C7
